Source: Rummagene, which extracts columns of genes from supplementary tables. Genes are given as human symbols even where the study used another organism, and not in the table's order.

Genes (9): GCA GLS TGM2 AGT GGCT GLYAT QPCT GUCY2C GCG
Column: elife-108282.nxml-Table_1-Edited_codon

Genes (7): SERPINA1 AGT MPG GAA TAT ATM AGA
Column: elife-108282-supp5.xlsx-Sheet1-Codon_Original

Genes (4): ATM ITGA2B GAA AGT
Column: elife-108282-supp6.xlsx-Sheet1-Codon_Original

Genes (6): GLYAT TSHZ1 GLS GCA FBN2 PCYT1A
Column: elife-108282-supp7.xlsx-All_M_edits-Codon_Original

Paper: PMC12634045
